Paper: PMC5722201 (part 2 of 14)
Source: Rummagene, which extracts columns of genes from supplementary tables. Genes are given as human symbols even where the study used another organism, and not in the table's order.

Column: NIHMS74480-supplement-Supplementary_Dataset_2.xlsx-S1_Gene_signatures_List-Unnamed_14; NIHMS74480-supplement-Supplementary_Dataset_3.xlsx-S1_Gene_sets_full_List-Unnamed_14
Caption: lines and their corresponding parental tissues against 159 published cancer gene-sets (Fig. 3d and **Supplementary Datasets 2**)
Genes (136): ACAA1, ADAM8, ALDH5A1, AMBP, APOC2, APOC4, ARF1, ATF3, ATP2A2, BHLHE41, BLTP2, BMP4, CA5A, CAV2, CD14, CD74, CD81, CDC14B, CDC5L, CELF2, CEP55, CLEC4A, CLEC4G, COQ3, CPPED1, CRABP2, CREBBP, CTNNA2, CTNNB1, CTSE, CUL1, DAO, DDX21, DISC1, DLX1, DNMT3L, EDN1, ENG, FABP1, FCGR2B, FGF1, FGFR3, FMO1, FN1, FZD1, GABPB2, GCGR, GNPAT, GPR160, GPR88, GSN, GSTA3, GSTM1, HAO1, IGFBP1, INSM1, ISCU, ISLR, ITPR2, KCNIP1, KCNJ16, KIFC3, KITLG, MDFI, MGAM, MLYCD, MMP19, MOGAT3, MOSPD1, MRC1, MRPL15, MRTO4, MSH5, MT4, MYD88, MYEF2, NEDD9, NME6, NMNAT2, NOP56, NR0B2, NUP98, OXT, P2RX5, PDLIM5, PGLYRP2, PICALM, PIPOX, PLTP, POLD3, PRAMEF10, PRG2, RAB28, RAB33A, RAD51B, RANBP2, RBBP5, RBP1, RBP5, RIDA, RPS24, RPS25, SALL1, SAR1B, SCAND3, SCTR, SEC14L2, SERPING1, SESN1, SIRPA, SMC4, SNRPB, SNRPD1, SPINT1, SPP2, STXBP3, STYK1, TAF15, TIMCC, TIMP1, TJP3, TMEM222, TPD52L1, TRIB1, TSPAN8, UBE3C, UGT2B10, UGT2B11, UGT2B4, UNC13D, USP39, UTP20, VTN, YRDC, ZBTB18, ZBTB38

Column: NIHMS74480-supplement-Supplementary_Dataset_2.xlsx-S1_Gene_signatures_List-Unnamed_15; NIHMS74480-supplement-Supplementary_Dataset_3.xlsx-S1_Gene_sets_full_List-Unnamed_15
Caption: lines and their corresponding parental tissues against 159 published cancer gene-sets (Fig. 3d and **Supplementary Datasets 2**)
Genes (132): ABCB11, ABCD2, ABCG2, ABHD2, ACBD6, ACSL1, ACSL4, ADGRF1, AFP, AGT, AHCYL1, ALDH5A1, ARID1A, ASGR2, BCAM, BCL2, BTRC, C4A, C9, CA3, CA5A, CALCRL, CAPN10, CCT6A, CD36, CD74, CEACAM5, CEBPB, CELA3B, CKS2, CLEC2B, COL4A2, COPS4, CREM, CSRNP1, CTSK, CUL4B, CYB5A, CYFIP2, CYP2E1, CYP2F1, CYP4F2, DCXR, DKK1, DMD, DUSP1, DUSP16, DVL1, EDEM3, EFR3A, EGFR, EHHADH, ENPEP, FOS, FOXA3, GMNN, GPR37, GPRIN2, GSTM1, H2AC15, HDAC1, HJV, HRG, HSD17B10, HSF2, IGFALS, KCNMB2, KDELR2, LACTB2, LAMC2, LDLR, LDLRAD3, LRP12, LXN, LY6D, MAP1LC3A, MAT2A, MBNL2, MBTD1, MCTP1, MDFI, MED1, MED19, MKRN1, MMP12, MMP7, MTARC1, NAT8, NMB, NPTX2, NUDT9, OR4D6, ORM1, PAG1, PALMD, PAM16, PDCD4, PDE8A, PLD1, PLIN2, PPAT, PPP3CB, PRDX1, PRKAR1B, PRKCD, PSMB3, RCC1, RHOQ, RPA1, RPH3A, SAC3D1, SERPINB1, SERPINB6, SLC2A2, SLCO1B1, SMAD7, SNRPG, SPARC, SUSD6, SYTL3, TBC1D1, TBX3, TDO2, THY1, TLR6, TMEM127, TMEM176B, TMEM97, UBE2Q2, UGT8, UPF3B, VRK1

Column: NIHMS74480-supplement-Supplementary_Dataset_2.xlsx-S1_Gene_signatures_List-Unnamed_16; NIHMS74480-supplement-Supplementary_Dataset_3.xlsx-S1_Gene_sets_full_List-Unnamed_16
Caption: lines and their corresponding parental tissues against 159 published cancer gene-sets (Fig. 3d and **Supplementary Datasets 2**)
Genes (134): ACBD3, ACKR3, AFP, AKR1C1, ALAD, ALDOC, ANXA9, AQP8, ARHGEF39, ARPC1A, ASS1, ATP2B2, BHMT, BTN3A3, BTRC, CACYBP, CBR1, CDK1, CDKN2A, CHST11, COL5A2, CSRP2, CTNNA2, CYBA, CYP26A1, DDX11, DEFB1, DLG1, DSG1, DSG2, EGR3, ELF3, ENO1, ETNK2, EVI2A, FABP1, FAM171A1, FAS, FAT2, FBXW11, FCN1, FMO1, FRZB, FXR2, GABRA2, GABRE, GCH1, GPR65, GPX2, GSTA2, GYS2, HNRNPL, HPD, HSPA14, HSPA4, IDI1, IGFBP6, IL6, IQUB, ITGB2, ITGB6, KCNN2, KDM2A, KRT23, LAPTM5, LPCAT1, LPCAT4, MAP3K5, MAPK3, MGARP, MRPL45, MT1H, MT2A, MTCL1, NRXN3, PAH, PAPPA, PCK2, PCYT2, PEX2, PIGK, PLCB2, POR, PPIL2, PRKDC, PROZ, PRPS1, QPCT, QSOX1, RAB27A, RAD23B, RARRES2, RBM41, RBM6, RC3H2, REPIN1, RETREG1, RGS16, RNF43, RPS10, S100A9, SACK1D, SCGB1C1, SDS, SEC14L2, SERBP1, SERPINA7, SFSWAP, SHC4, SIAH1, SLC13A3, SLC15A1, SLC22A10, SLC27A5, SMG8, SNRK, SORBS1, SOX1, SPIRE2, SPOCD1, SPPL2A, SYF2, TACSTD2, TGFBR2, TSKU, TSPAN8, TTC3, UNC119B, USO1, ZBTB20, ZFPL1, ZNF385B, ZNF415, ZNF827

Column: NIHMS74480-supplement-Supplementary_Dataset_2.xlsx-S1_Gene_signatures_List-Unnamed_17; NIHMS74480-supplement-Supplementary_Dataset_3.xlsx-S1_Gene_sets_full_List-Unnamed_17
Caption: lines and their corresponding parental tissues against 159 published cancer gene-sets (Fig. 3d and **Supplementary Datasets 2**)
Genes (135): ABR, ACADVL, ACTR2, ADAD1, ADI1, ALOX5AP, AMT, ANKRD1, ANTXR2, ANXA2, ARHGEF1, B2M, BAAT, BCL6, BEX1, BMPER, BPNT1, C6, CA7, CACNA2D3, CACYBP, CAP1, CCAR1, CCN2, CDC42EP5, CES1, CKMT2, CLGN, CPQ, CSNK1E, CTSD, CTSS, CYP4F2, CYSTM1, DCK, DEFB1, DPYS, DPYSL2, DUSP9, ECHDC2, EEF1B2, EFCAB14, EGFR, EIF2S1, EIF4A1, ELOVL3, ELOVL5, EPHB4, ERBB2, F2RL1, FERMT2, FZD6, GATA6, GCLM, GFRA1, GNE, GPR88, HADH, HBA2, HGFAC, HOMER2, HOXB13, HSP90AA1, HTATIP2, ID2, IGF1, IGFBP3, IKZF1, IMPACT, INSM1, IRF2, KIF14, LAMB3, LGR5, LPL, LSM7, LYSET, MAD1L1, MAD2L2, MFAP5, MSANTD1, MT4, MYH4, NUAK2, OTC, P3H4, PABIR2, PARD3, PARD6B, PCDHGB7, PCOLCE, PDPN, PIK3CA, PIR, PLA2G4F, PLAUR, PPARGC1A, PRDX3, PRKCA, PTH2, PTX3, RAB30, RALB, RARRES2, RBX1, RCAN2, REPS1, RHOH, RNF43, RPLP0, RUVBL1, S100A10, SEZ6L2, SINHCAF, SLA, SLC13A3, SLC22A1, SLC38A1, SLC7A7, SMARCC1, SOD1, STAT1, SUPT7L, SYT17, TLCD2, TLCD3A, TNFSF4, TNS1, TUBA1A, UBD, UGT2B7, USP21, USP8, WASHC3, YWHAB

Column: NIHMS74480-supplement-Supplementary_Dataset_2.xlsx-S1_Gene_signatures_List-Unnamed_18; NIHMS74480-supplement-Supplementary_Dataset_3.xlsx-S1_Gene_sets_full_List-Unnamed_18
Caption: lines and their corresponding parental tissues against 159 published cancer gene-sets (Fig. 3d and **Supplementary Datasets 2**)
Genes (133): ABHD3, ADM2, AGPAT5, AK2, ALAS1, ARHGEF40, ARPC1B, ATP23, ATP6V1A, AXIN2, BAAT, BUB1B, C1R, C4A, C5, C6, CAMSAP2, CCND1, CCT8, CD68, CDH1, CENPC, CISH, CKAP4, CLU, CNNM3, COL10A1, CSTB, CYP39A1, CYP7B1, DKK2, DYNLT1, ELOVL5, ERBB3, EXOC6B, F3, FBN1, FEM1A, FHL1, FMO4, FTH1, GAMT, GCDH, GIPC2, GJB2, GPRC5A, GPX2, GSTA4, GSTM3, H2AZ1, HOXA7, HSPA2, IFIT1, IGF2R, IL2RB, ILF2, IMPACT, IQGAP1, ITGA2, JAG1, KIF22, KLF6, KRT18, LEF1, LEPR, LGALS3BP, MAGEA2B, MAOB, MDK, MLXIP, MMS19, MSH2, MT2A, MYO6, NACA, NENF, NKAIN4, NLE1, NME8, NOTCH3, NPM3, NPTXR, ORM2, PARD6G, PGM2, PILRB, PKIA, PLN, PLPP5, POGZ, PON1, PRCP, PRDX6, PRKCB, PROM1, PXMP2, RCN2, RFTN1, RHOBTB1, RMND5A, ROBO2, RPA3, RPN1, RUNX1, SATB1, SEMA4G, SERPINA6, SERPINA7, SERPINB4, SLC27A5, SLC28A1, SLC49A4, SNRNP48, SPACA3, SPATA18, SPC25, STARD9, SUOX, TBC1D30, TBL1XR1, TESC, TFF3, TM9SF2, TMC5, TMOD1, TNFAIP3, TSHB, TSPAN1, TST, UBA2, USH1C, VPS41, WIPF1

Column: NIHMS74480-supplement-Supplementary_Dataset_2.xlsx-S1_Gene_signatures_List-Unnamed_19; NIHMS74480-supplement-Supplementary_Dataset_3.xlsx-S1_Gene_sets_full_List-Unnamed_19
Caption: lines and their corresponding parental tissues against 159 published cancer gene-sets (Fig. 3d and **Supplementary Datasets 2**)
Genes (131): ACSM2A, ACTR3B, ADH1B, AEBP1, AKAP12, AMACR, ANXA5, APOF, BTG2, C17orf107, C9, CAPG, CCND2, CD40LG, CD58, CFHR4, CHMP6, CLIC4, CLIP4, CPOX, CTBP2, CTNND2, CYP2A6, CYP2C19, DPP4, DPYS, DYRK1B, EGFR, EIF3J, ELP6, ERBB3, EXPH5, FCN3, FDPS, FEN1, FGFRL1, GAB1, GAS1, GCNT2, GLI2, GPR37, GRM5, GSTM1, HILPDA, HLA-DPB1, HOXC11, HTR2B, IGF1, IGSF3, ILF3, INPP1, ITGA9, IVNS1ABP, KARS1, KIF4A, KIFBP, KRT8, LAMB1, LAMTOR3, LAP3, LARP4B, LETMD1, LOXL1, LRRN1, MAB21L2, MAPK13, MFAP1, MGAT5, MPZL2, MVP, NAV2, NCAN, NIBAN1, NKD2, NKTR, NR4A2, NSF, NUP107, OTC, PALMD, PCK1, PDXP, PI15, PIR, PKLR, PLEK2, PLPPR1, PMM1, PNLIP, PNLIPRP1, PPFIA4, PRPS1L1, QPCT, RAD51B, RBM34, RBP5, RFLNB, RNF38, ROBO1, RPL36AL, S100A14, SENP2, SERPING1, SH3GLB2, SHLD2, SLC23A1, SLC29A1, SLC2A2, SLC52A2, SLC6A14, SMAD1, SMARCA2, SNRK, SOCS7, SPINT1, SPON2, STT3A, SULT2B1, TCF4, TDG, TFDP3, TGFB2, TMCC1, TMEM151B, TMEM176A, TRPV2, UBE2C, UBE2Q1, VAV2, VIPR1, WNT10B

Column: NIHMS74480-supplement-Supplementary_Dataset_2.xlsx-S1_Gene_signatures_List-Unnamed_20; NIHMS74480-supplement-Supplementary_Dataset_3.xlsx-S1_Gene_sets_full_List-Unnamed_20
Caption: lines and their corresponding parental tissues against 159 published cancer gene-sets (Fig. 3d and **Supplementary Datasets 2**)
Genes (125): ABCB1, ABCD3, ACADL, ACSL6, ACY1, ADCY2, ADRA1B, AEBP1, AKR1B1, ALDH1L1, ALDH4A1, ANXA5, APOA2, ARMC5, BRAT1, CCN2, CCNT2, CD44, CD47, CD74, CEBPA, CES2, CHST7, COCH, COL4A1, COL4A2, COLEC10, COX6B2, CRADD, CRLS1, DAB2, DCK, DDC, DDR1, DGAT1, EMCN, ERCC5, FABP2, FMO4, GLO1, GLRX, GLYAT, GSTM3, GTF2I, H4C9, HABP2, HAND1, HAND2, HKDC1, HLA-A, HLA-F, HOMER1, HSPA1B, HSPA4, IFI27, IGFBP2, IGFBP3, IMPA2, INHBB, ITGAV, KPNA2, KRT19, LCN2, LILRA2, LINGO1, LSR, LTB, LY6E, MAGEB1, MAPRE2, MBL2, MMP12, MPHOSPH9, NEMP1, NFATC3, NPAS2, NR1D2, ORM1, OTC, PARP4, PCSK6, PER3, PIPOX, PNISR, PPP2R5A, PRKAG3, PRKCI, PTPRC, RBM34, RHBDL2, RHOBTB1, RPL8, S100A10, SDCBP2, SERPINA6, SERPINC1, SERPINE2, SFTPD, SKIC8, SLC22A1, SLC25A15, SLC25A18, SLC25A47, SLC39A10, SMAD4, SMC4, SMG7, SORL1, SOX4, SPRR1A, TAF1C, TAF1D, TAGLN2, TCF4, TES, THRB, TIMP1, TNFRSF1B, TNNC2, TRIB2, UBXN4, USF1, VWDE, WNT10A, ZNF117

Column: NIHMS74480-supplement-Supplementary_Dataset_2.xlsx-S1_Gene_signatures_List-Unnamed_21; NIHMS74480-supplement-Supplementary_Dataset_3.xlsx-S1_Gene_sets_full_List-Unnamed_21
Caption: lines and their corresponding parental tissues against 159 published cancer gene-sets (Fig. 3d and **Supplementary Datasets 2**)
Genes (128): ACAT1, ACSL1, ACSS3, ADH6, ALCAM, AP2A2, APOA4, ARHGEF2, ASAP1, ASL, ATP6V1H, BAAT, BLZF1, BSDC1, CASP4, CCNE2, CCT4, CDH1, CIDEA, CLIC1, CLIC4, CPEB4, CST6, CSTB, CYLD, CYP7B1, DBNDD2, DPYD, EIF4G1, ELK3, ERBB4, FABP2, FMO3, FNBP1, FZD10, FZD2, GADD45A, GALNT7, GBP2, GSTA1, GSTA2, GSTM1, GSTP1, GSTT2, HAO2, HAUS1, HLA-DPA1, HLA-DRB3, HNRNPA1, HSPB1, IER3, IGFALS, ITIH1, JADE1, KMO, KRTAP9-3, LAMA5, LRPAP1, MAP1B, MAP3K5, MCM10, MCM3AP, MGMT, MOXD1, MT1X, MT3, MTHFD2, MTTP, MXRA5, NCAPD3, NDRG2, NECTIN3, NFATC2, NHP2, NTS, NUCB2, ORM2, PCDH11X, PCK1, PGAM4, PIGN, PLAUR, PLSCR1, POLRMT, PPP1R2, PPP2R2C, PSMD10, RACGAP1, RALGPS2, RAP1GAP, RAP2A, RBM47, REG1A, RHBG, RMND5A, RTN4R, SAP130, SCD, SELENBP1, SFTA2, SLA, SLC12A2, SLC25A15, SLC26A2, SNRPB, SNRPG, SOX13, SPTSSA, SRI, STK26, SUN1, SUZ12, SYNRG, SYT17, TGFBR2, TGIF1, TIMM17A, TKFC, TMED5, TMEM9B, TSPO, TTI2, UGT2B10, URB2, ZC3H12A, ZCCHC9, ZFP37, ZFP42

Column: NIHMS74480-supplement-Supplementary_Dataset_2.xlsx-S1_Gene_signatures_List-Unnamed_22; NIHMS74480-supplement-Supplementary_Dataset_3.xlsx-S1_Gene_sets_full_List-Unnamed_22
Caption: lines and their corresponding parental tissues against 159 published cancer gene-sets (Fig. 3d and **Supplementary Datasets 2**)
Genes (124): ABHD10, ABLIM1, ACOX1, AFM, ALDH1A1, ALDH1B1, ALG2, BMP1, BMP7, CACNB2, CD24, CD63, CDC50B, CDH11, CDK2AP1, CDKN2A, CDX1, CES1, CKAP2L, CLDN4, COL6A3, DCPS, DDIAS, DDT, DDX10, DDX31, DIDO1, DNAJC10, DNASE1L3, DSTYK, EGLN2, ELOC, ELOVL6, EMP2, EPHX2, ERRFI1, FGG, FMNL3, GADD45B, GGH, GLUL, GORASP2, GTPBP1, GUCY1A1, H2AC11, HBP1, HGF, HMGCS2, HNRNPDL, IGF2R, IGFALS, IL10RA, IL34, IMPDH2, ITGB1, ITIH4, JAK3, JCAD, KDM5B, KDM7A, KLB, KLKB1, KNG1, LCAT, LECT2, LGALS3BP, LIPC, LPAR5, LPIN1, LPL, MAN1A2, MEDAG, MLLT11, MPDZ, MRPL9, MRPS23, MSRA, MST1R, NDN, NEK2, NEK3, NGF, NOCT, NR1H3, NREP, PDCD11, PEG3, PELI1, PIGC, PKIB, PNCK, PNLIPRP1, POLR2H, POR, PPP2R1B, PRG4, PRKAG2, PSPH, RAB28, RPLP1, SCARA5, SDC1, SERPINF1, SFRP4, SGCB, SLC16A7, SLC31A1, SLC38A4, SLC47A1, SLX4IP, SMAD7, SMIM14, SNRPD2, SOCS3, SP3, SPP1, SQLE, THOC3, TMPRSS4, TPX2, TRNP1, TXNIP, VDAC3, WDR13

Column: NIHMS74480-supplement-Supplementary_Dataset_2.xlsx-S1_Gene_signatures_List-Unnamed_23; NIHMS74480-supplement-Supplementary_Dataset_3.xlsx-S1_Gene_sets_full_List-Unnamed_23
Caption: lines and their corresponding parental tissues against 159 published cancer gene-sets (Fig. 3d and **Supplementary Datasets 2**)
Genes (124): AADAC, ACAA1, ACADS, ACADSB, ACOT1, ACTG2, ACTN2, AFP, AKR1C1, ANXA1, AP2S1, ATAD2, ATP5F1C, BAAT, BGN, BPNT2, C1orf115, CAMSAP2, CCN2, CD248, CD36, CDK6, CDON, CEP55, COQ9, COX4I1, CRIP1, CRMP1, CSGALNACT1, CTNNAL1, CTSC, CTSE, CYP2C18, CYP4F12, DDR1, DTL, EGR1, EIF2AK4, ESCO2, ETS2, FCGR1A, FCN3, FDPS, FOXM1, FRMPD2, GAL, GAMT, GJB3, GJD4, GNS, GORASP2, GOT1, GPC3, GRB7, GSN, GSTM2, H2AC17, HDAC7, HLA-DRA, HYDIN, ID2, IGF1, IRS2, ITM2A, KIF14, LCMT1, LGALS1, LITAF, LPGAT1, LY6D, LYPD3, MAFB, MASP2, MKI67, MMD, MOAP1, MOB1B, MRFAP1, MTARC1, NAA10, NCOA3, NDRG2, NIBAN1, NNMT, NTF3, OAT, OR1J1, ORC2, PBLD, PCDHB15, PHYHIPL, POLD2, PPP2R3A, PRKACG, PSD3, PTPN18, RAB31, RBBP9, RFC3, RPS3A, RTL8C, S100A10, SAA4, SCARF2, SERPINA1, SERPINB2, SLC27A2, SLC35B1, SLFN12L, SMARCA4, SPP1, SRD5A1, SULT1A1, TBL1XR1, TBPL1, TCF4, TFF3, TMED2, TRIM74, TSC22D2, TTC13, TUBGCP4, UGT2B15, ZMYND11

Column: NIHMS74480-supplement-Supplementary_Dataset_2.xlsx-S1_Gene_signatures_List-Unnamed_24; NIHMS74480-supplement-Supplementary_Dataset_3.xlsx-S1_Gene_sets_full_List-Unnamed_24
Caption: lines and their corresponding parental tissues against 159 published cancer gene-sets (Fig. 3d and **Supplementary Datasets 2**)
Genes (119): AASS, ABAT, ABHD2, ADAM8, ADRA1A, AIMP2, APOM, ARMCX2, ARRB2, ASGR2, ATF5, BIK, BNIP3L, BRCA1, CCNA2, CEBPD, CENPB, CERS6, CLDN3, CLEC4F, COA3, COBLL1, CPB2, CPE, CPEB3, CRCT1, CXCL8, CYP2C9, CYP2E1, DHX29, DPP4, EIF4A2, ELOVL5, EMP2, FEN1, FGD4, FMO1, FRZB, FURIN, FXYD2, GSTM4, GSTP1, HAO1, HCFC1, HIP1, HMGCL, HMGN3, HNF4A, HPD, ICA1, IFIT2, IGF1R, IGF2, IL1RAPL1, IMPA2, ITGA3, LPL, LRP6, LRRC58, LY6G6C, LYVE1, MADD, MAP4K3, MCM10, MCM6, MITF, MRPS14, MS4A4A, MTX2, NDRG1, NME5, NR2F1, NT5E, NTHL1, OBSL1, OIP5, ORC3, PCDH1, PCGF2, PDLIM1, PDXP, PLPPR1, PLSCR1, PLXNA2, PON3, PPP2R2A, PRKCH, PRNP, PTS, QPCT, RAB34, RACK1, RASL11B, REG1A, RPL29, RPL4, SAR1B, SCD, SDHD, SLC12A2, SLC4A4, SLC6A8, SLK, SMYD3, SPP1, SPTBN5, SRI, SRPRB, STK32B, STUB1, TAT, THBS2, TRMT112, TXN, UBE2C, UBQLN2, VPS11, WEE1, ZNF134

Column: NIHMS74480-supplement-Supplementary_Dataset_2.xlsx-S1_Gene_signatures_List-Unnamed_25; NIHMS74480-supplement-Supplementary_Dataset_3.xlsx-S1_Gene_sets_full_List-Unnamed_25
Caption: lines and their corresponding parental tissues against 159 published cancer gene-sets (Fig. 3d and **Supplementary Datasets 2**)
Genes (116): A2M, AADAC, AASS, ABHD3, ACAP1, ACOT12, ACOX1, ADCY1, ADIPOR2, AKR1C1, ALCAM, ARAP3, ARHGAP6, ARPC5L, ASNS, BMP2, BNIP3, CALM1, CALML4, CCND3, CCNF, CD36, CDC20, CDCA5, CDKN3, CFH, COBLL1, COL15A1, COL1A1, COPA, CPD, CRYL1, CSF3R, CSNK1A1, CXCL13, CYP27A1, CYP39A1, CYP4A11, DDX18, DTX2, ELOVL7, EVL, F12, FABP1, FMC1, FSHB, FZD2, GEMIN2, GGH, GPX3, GPX4, GSDMB, H4C11, HAAO, HIPK2, HRG, ICAM1, IGF2BP2, INTS7, ITGA6, KAT2B, KDELR3, MAGEA2B, MASP1, MCM10, MGARP, MLLT6, MYL2, NHLRC1, NOLC1, NR1H3, NUDT2, PAIP2B, PDCD5, PDE9A, PGBD5, PIK3IP1, PLCB1, PLOD2, PLPP3, PLXNB2, PNLIP, PNPLA3, PPARG, PRMT2, PRR11, QSOX1, RBKS, RBM8A, RBPMS, RCOR3, RPL13A, RPL28, RRAGD, RXRB, SCN8A, SIAH2, SLC11A1, SLC12A7, SLC35F5, SLC7A5, SPATA6, SPP1, SQLE, SUSD4, TDO2, TIMCC, TNNI2, UBE2A, UHRF1, WNK3, XPO1, YWHAH, ZC2HC1C, ZNF622, ZNF91

Column: NIHMS74480-supplement-Supplementary_Dataset_2.xlsx-S1_Gene_signatures_List-Unnamed_26; NIHMS74480-supplement-Supplementary_Dataset_3.xlsx-S1_Gene_sets_full_List-Unnamed_26
Caption: lines and their corresponding parental tissues against 159 published cancer gene-sets (Fig. 3d and **Supplementary Datasets 2**)
Genes (118): ABHD6, ABRAXAS2, ADAMTS1, AEBP1, AIP, ALOX12B, ANXA5, APLNR, APOA5, ARHGEF15, ARID5A, AS3MT, ASPHD2, ASZ1, BAAT, BACH2, BCL3, C11orf24, CALU, CCL15, CLNK, CPN1, CRNKL1, CSNK2A1, CUX2, CYP26A1, CYP7A1, DDC, DENND3, DGLUCY, DSC3, EGLN1, EMC7, FABP5, FBXL6, FETUB, GCK, GGH, GLUL, H2AZ1, H3-3B, HIF1A, HLA-DQA1, HPD, HSD17B7, IGFBP1, IL1RAP, ITPRID2, KLF15, LGR5, LOX, LPCAT3, MAP3K8, MCM2, MESD, MFF, MGST3, MIS18A, MMUT, MRC2, MT1B, MTFR1, NR0B2, NRP2, OCIAD1, OLFML3, PLAGL1, PLCB4, PLS1, PPP4C, PRKAR2B, PRR3, PTPDC1, PTPRR, PYGB, RACK1, RAD51B, RARRES2, RDH10, RECQL4, RELL1, RNMT, RPS19, RRM2, S100A6, SDF2L1, SERPINC1, SFTPD, SH3GLB1, SLC15A3, SLC25A4, SMYD2, SOCS6, SPINK1, SRD5A1, SSBP1, STAG2, STAT1, STOX2, SUB1, SULT1E1, TAF1C, TBX2, TGM2, TM4SF4, TMEM71, TNC, TOR3A, TPMT, TPRG1, TRIM47, TSC22D2, TTC38, TTK, TWF1, USP10, VEZT, WDR59

Column: NIHMS74480-supplement-Supplementary_Dataset_2.xlsx-S1_Gene_signatures_List-Unnamed_27; NIHMS74480-supplement-Supplementary_Dataset_3.xlsx-S1_Gene_sets_full_List-Unnamed_27
Caption: lines and their corresponding parental tissues against 159 published cancer gene-sets (Fig. 3d and **Supplementary Datasets 2**)
Genes (119): ABCB1, ABCC4, ACTB, ACYP1, ACYP2, ADAM8, ADH1B, AGL, AGMAT, AKR1C4, ALDH3B2, AMIGO2, ANP32D, APOE, ARMC6, ART1, ATP6V0D2, AURKB, BCO1, BORCS8-MEF2B, CAT, CD74, CFAP69, CIMAP1A, COQ8A, CPOX, CTBP1, CTSE, CYP2A7, DDIT4L, DHCR24, DKK1, DKK3, ECHS1, EFNA1, EIF2AK3, EIPR1, EPHA4, EPS15, ERN1, FCGR3A, GABRE, GAS7, GGH, GHR, GRB7, GSDME, GULP1, GYS2, HABP2, HHIP, HLA-DQA1, HMMR, HNRNPA2B1, HOXA5, HSPBP1, HYAL1, IFI16, IGFBP1, INSM2, KRT17, KRT18, KYNU, LY6E, MAD2L1, MAK16, MAPRE1, MPZL1, MTMR11, NAA38, NAB1, NFIC, NUP155, PAFAH2, PAH, PCNA, PFDN6, PFKFB1, PLA2G7, PLD3, PLG, POLR2K, PRAG1, PRPF40A, PSMB9, PSMC5, PTMA, RAB20, RAB4A, RANBP1, RASSF5, RNF13, RNF20, RPSA, SERPINA6, SERPINA7, SGO2, SHC1, SLC10A1, SLC13A3, SLC17A3, SLC26A2, SLC29A1, SMPX, SRSF6, TACC1, TASP1, TBCK, TBX15, TLR1, TMED8, TMEM139, TMEM191B, TNFRSF18, TOP2A, TRAF5, TYMS, UBE3A, ZFPM1

Column: NIHMS74480-supplement-Supplementary_Dataset_2.xlsx-S1_Gene_signatures_List-Unnamed_28; NIHMS74480-supplement-Supplementary_Dataset_3.xlsx-S1_Gene_sets_full_List-Unnamed_28
Caption: lines and their corresponding parental tissues against 159 published cancer gene-sets (Fig. 3d and **Supplementary Datasets 2**)
Genes (112): ABCB1, ABCG2, ABR, ACHE, ACTN2, ADD2, AGER, ALAS1, ALDH1A1, AMACR, ANXA13, AP2B1, APBB1, APOL6, ATF3, ATP5MC2, BARD1, BBX, BCL2A1, BNIP3, BPHL, CBR4, CCL20, CD24, CD48, CEACAM6, CHN2, CKMT2, CSAD, CTNNA2, CYFIP2, CYP2S1, CYP4V2, DEFB1, DEGS1, DKK1, DLGAP5, DNASE1L3, DSP, EGFR, ELANE, EMP3, ENTPD8, EXOSC5, GBA3, GEM, GJB1, GLIPR2, GLO1, GPT, GRIK2, HIC1, HK2, HOXC6, ICAM1, IPCEF1, ITIH1, ITIH5, LRP6, MAPKAPK2, MARCKS, MAS1, MED21, MFAP2, MITF, NEBL, NRBP2, NUDT6, PABPC1, PAPSS2, PCK1, PCTP, PDGFC, PEA15, PELI2, PHB1, PLA2G2A, PNLIPRP1, PNN, PPBP, PRCP, PRRC2C, PTGR1, RAD51AP1, RGN, RHBDL2, RNF125, ROR2, RPL31, RPL9, SCAMP3, SCRG1, SERPINC1, SERPINE1, SFXN2, SH3GL2, SLC6A11, SMAD1, SNRK, SORBS2, STK11, TBX3, TMPRSS11E, TPX2, TSEN15, TTC39C, TUBB6, TWF1, UGT2B4, URI1, USP39, VWCE

Column: NIHMS74480-supplement-Supplementary_Dataset_2.xlsx-S1_Gene_signatures_List-Unnamed_29; NIHMS74480-supplement-Supplementary_Dataset_3.xlsx-S1_Gene_sets_full_List-Unnamed_29
Caption: lines and their corresponding parental tissues against 159 published cancer gene-sets (Fig. 3d and **Supplementary Datasets 2**)
Genes (112): ABCD3, ACLY, ACP6, AKT3, ALB, ANK1, ANXA2, APBA1, AQP3, ARHGAP23, ARHGEF39, ASB4, ATG16L1, ATOH8, ATP5F1D, BAAT, BIRC5, BTG3, CALU, CCR1, CDHR3, CDKN3, CHD1, CPB2, CPN1, CPXM1, CTNNB1, CTSE, CYFIP2, CYP2B6, CYP2F1, CYP51A1, DDX11, DMBT1, EHHADH, F8, FABP1, FAH, FERMT1, FHOD3, FXYD3, FXYD6, GLUL, GMNN, GNAI1, H4C8, HAUS7, HIC2, HMGCS1, HMGN1, HSD11B1, HSPA14, HTRA1, IDO2, IFI44, IFIT2, INPP5B, ITGA9, KCNA2, LCAT, LCN2, LCP1, MAML2, MAP3K5, MAP4K4, MARK1, MASP2, MCM6, MEA1, MERTK, MGLL, MPST, NEIL3, NOL7, NOTCH2, OTC, PHLDA1, PITPNM1, PLAGL1, PRDX4, PRG4, PTGR1, PTPN14, RAB3D, RARG, RBM34, RIDA, RPL35, RPRD1A, RXRA, S100A11, SCYL2, SDC4, SERPINE1, SLC2A9, SLC44A4, SLC47A1, SLC50A1, SPAG5, SPSB4, TFF3, TOB1, TRPM7, TSN, TSPYL4, TUBA4A, UNC5B, UQCRH, VKORC1, ZAP70, ZNF43, ZSWIM4

Column: NIHMS74480-supplement-Supplementary_Dataset_2.xlsx-S1_Gene_signatures_List-Unnamed_30; NIHMS74480-supplement-Supplementary_Dataset_3.xlsx-S1_Gene_sets_full_List-Unnamed_30
Caption: lines and their corresponding parental tissues against 159 published cancer gene-sets (Fig. 3d and **Supplementary Datasets 2**)
Genes (110): ABAT, ACADSB, ACTG1, ALB, ANKRD22, AOAH, ATRN, BAK1, C4BPA, C8B, CD72, CD74, CDCA7L, CEBPZ, CEP55, CKB, CLDN14, CNTN2, CTNNBIP1, CTPS1, CYP2C18, CYP2J2, DDT, DNAJC6, DNAJC9, DYNLL2, EEF2, EGFR, EHHADH, ELOVL5, ETS1, FABP4, FAM3B, FGD1, FGFR1, FIRRM, FKBP5, FUCA2, FYN, GCDH, GCGR, GLUL, GPX7, GRINA, H4C5, HBP1, HELZ, HGD, HK2, HMGCS2, HMGXB4, HNF1B, HNMT, IDUA, KNG1, LDHD, LEPR, LY6D, MAPK10, MME, MOXD1, MYBL2, NCAPH, NGEF, NOX1, ODC1, PAH, PLIN2, PLP2, PNMA8A, POLR3E, PPL, PRCP, PRR3, PRRX2, PRTG, RAB3GAP1, RAB5B, RAD51B, RAD54L2, REPS1, RGS5, RGS7BP, RPL13A, RPS24, RPS6, SCARB2, SCP2, SERPINB6, SHCBP1L, SLC3A2, SLPI, SMAD3, SMC4, SPACA7, SPHK1, TCF3, TFF3, THRA, TJP1, TLR2, TM6SF2, TMPRSS6, TNFRSF12A, TNFSF14, TRIP10, UGT2B17, USP14, ZBED8L, ZNF165

Column: NIHMS74480-supplement-Supplementary_Dataset_2.xlsx-S1_Gene_signatures_List-Unnamed_31; NIHMS74480-supplement-Supplementary_Dataset_3.xlsx-S1_Gene_sets_full_List-Unnamed_31
Caption: lines and their corresponding parental tissues against 159 published cancer gene-sets (Fig. 3d and **Supplementary Datasets 2**)
Genes (108): ACADS, ACOT2, ACTRT1, ADAMTS13, ADGRB3, AHCY, AKR7A3, ALKAL1, APCS, ARPP21, ATN1, BOLA2, C8A, CA2, CA3, CBX6, CCR2, CD24, CD9, CENPL, CHAD, CHI3L1, CLDN1, CORO1A, CPQ, CUBN, CXCL10, CYP27A1, CYP2E1, CYP2F1, CYP3A4, DBN1, DCT, DDX52, DMC1, EFCC1, ESM1, F2, FBL, FEM1B, FGA, FGFR4, FMOD, GCGR, GJA5, GLYAT, H2AC17, HAL, HBP1, HEBP2, HILPDA, HMGB2, HMGN3, HNF4A, HNRNPAB, IDH1, IER3, IGF1R, KCNN3, KLRK1, LGALS8, LPGAT1, LPL, LRP12, LRRFIP2, LSR, LUM, MGST2, MISP, MT2A, NARF, NFATC4, OAT, PCK2, PDK4, PRKAA2, PTMA, PTP4A3, QPCT, QTRT2, RABGAP1, RDH5, REG1A, RPS24, SC5D, SDHC, SEC14L2, SECTM1, SFT2D1, SLC25A13, SLC39A8, SLC8A1, SLCO1A2, SNTB1, SOD1, SOX9, STAT5A, SUPT16H, TAB2, TMPO, TNK2, TNNT3, TRIB1, TSPAN33, TTK, USP18, ZBTB21, ZC2HC1C

Column: NIHMS74480-supplement-Supplementary_Dataset_2.xlsx-S1_Gene_signatures_List-Unnamed_32; NIHMS74480-supplement-Supplementary_Dataset_3.xlsx-S1_Gene_sets_full_List-Unnamed_32
Caption: lines and their corresponding parental tissues against 159 published cancer gene-sets (Fig. 3d and **Supplementary Datasets 2**)
Genes (105): AASS, ABCB4, ABHD6, ACE2, ADH1B, AKR1A1, APCS, APOC2, APP, AREG, ARG2, BKGD, BOK, BRCA2, CA3, CAGE1, CD34, CDCA7, CHMP4C, CISH, CNN3, COL11A1, CRYGA, DAO, DGKH, DTWD1, ENAH, EVA1C, EVI2A, F11, FGD6, FNBP1L, FST, G6PD, GOT1, GREM2, GSTA1, GSTM2, GTF3C2, HLA-DOA, HMGB2, HSD17B2, INMT, IPO7, KIF1B, KYNU, LCN2, LPA, LPGAT1, LPL, LRRCC1, LTB, LTBR, MAP3K13, MAP4K3, MRPL3, MYLK, NARF, NCBP2, NDUFA12, NUMB, PAH, PAMR1, PAQR4, PARVB, PC, PCYT2, PEA15, PERP, PFKFB3, PGLYRP1, PHACTR1, PHGDH, PLPP1, PLPP2, PLSCR2, PPP2R5A, PRODH, PRODH2, PYGO2, REG1A, RELB, RNASE1, RNASE4, RNF138, RNF17, RNF216, SALL4, SBDS, SCD5, SLC2A4, SLC39A8, SLC5A6, SPOCK3, SUSD4, TAF1D, TBC1D16, TF, TGM2, TM4SF4, WDR26, XK, YWHAZ, ZC2HC1C, ZNF593

Column: NIHMS74480-supplement-Supplementary_Dataset_2.xlsx-S1_Gene_signatures_List-Unnamed_33; NIHMS74480-supplement-Supplementary_Dataset_3.xlsx-S1_Gene_sets_full_List-Unnamed_33
Caption: lines and their corresponding parental tissues against 159 published cancer gene-sets (Fig. 3d and **Supplementary Datasets 2**)
Genes (108): ABL2, ACADS, ADD3, ALCAM, ANXA4, AQP8, ARPC5, ASNS, BARX2, BLOC1S1, C4BPA, CCDC120, CDCA5, CES1, CKAP4, CLDN2, CLDN7, COL4A5, COXFA4L3, CREM, CSH2, CTSB, CYP1A1, CYP3A7, CYP4F11, CYP4F2, CYP4F22, DAAM1, DUSP22, ELP3, ETNK2, FABP1, FAHD2B, GCDH, GCN1, GLI2, GSDME, HAAO, HNF4A, HOXC6, HSPE1, HTATIP2, HTR7, IFNB1, IGF2BP3, IGFBP6, IL17A, ITGA6, ITIH4, IVNS1ABP, KIF18A, LCT, LECT2, LEPR, LRFN4, LY6E, MAPKAPK2, MASP1, MICA, MKI67, MPC1, NONO, NPR2, NSF, NUAK1, OIP5, OTC, PAQR8, PCK1, PDCD5, PEA15, PGBD1, PGLYRP2, PKN2, PLA2R1, PNMA1, POLD4, PSCA, PSRC1, PTTG1, RALA, RAPGEF2, RIDA, ROCK2, RPS7, RUMY4, RXRA, SERPINB1, SNX10, SOX9, SPINK5, SPINT2, SULT1C2, TBC1D14, TBC1D16, TMEM63A, TMT1A, TNFRSF19, TPM2, TPR, TUFT1, UBL7, UBXN4, USF1, USP12, WWTR1, ZC2HC1C, ZNF474

Column: NIHMS74480-supplement-Supplementary_Dataset_2.xlsx-S1_Gene_signatures_List-Unnamed_34; NIHMS74480-supplement-Supplementary_Dataset_3.xlsx-S1_Gene_sets_full_List-Unnamed_34
Caption: lines and their corresponding parental tissues against 159 published cancer gene-sets (Fig. 3d and **Supplementary Datasets 2**)
Genes (109): ACADSB, ACAT1, ACVR1B, AP3S1, APOA4, AQP12A, BAMBI, BHMT, BNIP3, C19orf33, C1orf35, CCT3, CD244, CD4, CDKN2A, CENPF, CFHR1, CLDN4, COL3A1, CPEB3, CSN3, CTRC, CTSS, CXADR, CYP4F11, CYP7B1, DAB2, EBP, EFEMP1, ELP1, FGA, G6PC1, GABRE, GAS2, GLI2, GPRIN3, GRHPR, GTF3C3, HMGCS1, HNF1B, HTATIP2, IARS1, IDH1, IL1R2, IL1RAP, IVNS1ABP, KLF6, KRT23, KRT8, LCN2, LTBP3, MAPKAPK2, MBNL2, MCM10, MMRN2, MOGAT1, MPEG1, MRPS30, MYH10, MYOG, NECAP1, NFIB, OLFM2, OTC, PAK4, PCTP, PDK4, PIK3C2B, PLG, PMP2, POFUT3, POSTN, PSMD2, PSMG1, RAB27A, RAP2A, RGCC, RGS2, RPRM, RPS12, SAXO4, SERPINB3, SHROOM3, SLC25A4, SLC2A2, SLC9A2, SLPI, SMARCC1, SMC1B, SMC2, SNX7, SOAT2, SP100, SPIN1, SREBF2, SYT1, TLR5, TNFAIP8, TNS2, TOR4A, TXLNA, UBE2V2, WNK3, WNT10B, YWHAH, ZBTB8A, ZNF124, ZNF468, ZNF703

Column: NIHMS74480-supplement-Supplementary_Dataset_2.xlsx-S1_Gene_signatures_List-Unnamed_35; NIHMS74480-supplement-Supplementary_Dataset_3.xlsx-S1_Gene_sets_full_List-Unnamed_35
Caption: lines and their corresponding parental tissues against 159 published cancer gene-sets (Fig. 3d and **Supplementary Datasets 2**)
Genes (109): AASS, ACACA, ACADL, ACADSB, ACSL4, ACSM3, ADAMTSL3, ADGRF1, ADH4, AMD1, ANXA1, APOF, ARL2BP, ARPC1B, ARRDC4, ASPHD2, BLMH, BTG3, BTNL9, C4BPB, C8A, CAV1, CCNF, CCNK, CD93, CDKN2B, CFAP126, CHRNA5, CLCN7, CLGN, CLNS1A, COL4A1, CTSF, CYB5A, CYP26A1, DAP, DIXDC1, DTL, DUSP5, ECM2, ENTPD5, F7, FAM8A1, FBXL20, GCLC, GLUL, GOLT1B, GSTM2, HAL, HDAC1, HLA-DOB, HNRNPC, IL12RB2, IL1RAP, ITGA2, ITIH1, ITPR3, KHDC4, LAMC2, LEPR, LRRC75B, MAB21L2, MCCC1, MCM10, MGP, MMP10, MMP14, MPND, MSH2, MYO16, NCK2, NDRG2, NEK2, NEO1, OIP5, PEG10, PGD, PHLDA1, PIK3C2G, POLR2D, PON1, PPP2R1A, PRG4, PSAT1, PTP4A3, PTPRC, RARRES1, RLIM, RPL35, RPS4Y1, SAA4, SARDH, SCD, SFTA2, SLC27A5, SLC38A2, TPM4, TRAM2, U2AF1, UBE2D1, UFM1, UGGT1, VCAM1, VIL1, WNT11, XYLT1, YTHDC1, ZNF385B, ZNF664

Column: NIHMS74480-supplement-Supplementary_Dataset_2.xlsx-S1_Gene_signatures_List-Unnamed_36; NIHMS74480-supplement-Supplementary_Dataset_3.xlsx-S1_Gene_sets_full_List-Unnamed_36
Caption: lines and their corresponding parental tissues against 159 published cancer gene-sets (Fig. 3d and **Supplementary Datasets 2**)
Genes (108): ABAT, ADSS1, AKR1B1, ALG2, ANXA8L1, AR, ARHGAP35, ASGR1, ATP4B, ATP6V1G2, BACH1, BMERB1, BUB1, C1orf53, C8A, CBX1, CFH, CORO1B, CPSF2, CREB3L2, CYP2C19, DCT, DHX15, DKK1, DSCAML1, ELOVL2, EPB42, EPHX2, ESM1, ETHE1, FAM110A, FCN2, FGFR2, FNIP1, GADD45G, GALNT6, GCGR, GLS, GOT1, HDAC2, HNRNPU, HPD, HSD3B2, IFI44, IGFALS, INTU, ITIH5, JUNB, KDM5B, KLRK1, LDHD, LPP, MAD2L1, MAT2A, MBL2, MORN1, NDRG1, NTF4, ORAI3, PCYT2, PEA15, PIP4K2B, PLBD1, PLTP, PMP22, PNP, PON1, POU2AF2, PREB, PRKCD, PRODH, PSG4, PYGB, RAD51B, RAE1, RARB, RBFA, RCAN1, RCAN2, REPS1, RREB1, SEMA5A, SF3B6, SFN, SLC1A4, SLC25A11, SLC34A1, SMYD3, SORT1, SPINK1, SPSB1, SRSF1, STAT1, SUPT3H, TCF7L2, TGM1, TIMP2, TKT, TMX2, TNC, TUBB4B, USP18, USP34, USP49, UST, XK, ZBED2, ZNRF3

Column: NIHMS74480-supplement-Supplementary_Dataset_2.xlsx-S1_Gene_signatures_List-Unnamed_37; NIHMS74480-supplement-Supplementary_Dataset_3.xlsx-S1_Gene_sets_full_List-Unnamed_37
Caption: lines and their corresponding parental tissues against 159 published cancer gene-sets (Fig. 3d and **Supplementary Datasets 2**)
Genes (110): ACAA1, ACBD3, AGXT, AKR1C1, AKT1S1, ANKRD44, AQP11, BHMT, BICRAL, BMP15, BMX, CACHD1, CANT1, CCNB1, CCNI, CD302, CENPF, CEP170, CIMIP2C, CKAP2, CLK2, COL4A5, CUL2, DAB2, DKK3, DLGAP4, DNM1, DUSP12, ECH1, EHHADH, ERICH5, FABP1, FABP4, FOSL2, GABRA3, GCN1, GHR, GJB1, GJC1, GNB3, GNPAT, GPT, H4C8, HAT1, HDC, IARS1, IGFBP1, IL1RN, JMJD7-PLA2G4B, KIFAP3, KLF5, KPNB1, KRT17, LAMB1, LCN2, LONP1, LSM4, MDH1, MEP1B, METTL16, MLEC, MTSS1, N4BP1, NCOA3, NOAZFP, NOS1AP, NRG1, ONECUT1, OTULINL, PCCB, PDSS2, PEG3, PFKFB3, PGRMC2, PIM2, PLEK, PRELID2, PRKCD, PRKX, RAB17, RAB3D, RARG, RASGRF1, RHOB, ROR1, RPL27A, RPS5, SAPCD2, SEC23B, SEMA3C, SERPIND1, SERPINF1, SH3D19, SLC22A1, SLC25A18, SLC6A12, SLCO1A2, SLCO2B1, SPRY1, TESK1, TM4SF1, TMEM51, TRIB3, UBE2C, UNC5B, USP2, UXS1, VAMP5, WDR75, ZNF532
